Gene lists read by software from the paper's tables and supplementary files (Rummagene). Names were converted to human gene symbols, whatever the organism studied; row order is not kept.

Genes (16): CCNB2 BECN1 MAP1LC3B SQSTM1 COL1A1 PLK1 WEE1 MYH10 MGP CCNA1 SPP1 CCNB1 ATG5 CDC25C CDK1 ATG7
Column: 13148_2022_1321_MOESM3_ESM.docx-0-Gene
Caption: Total mRNA was extracted from humans by using TRI Reagent® Solution (AM97**3**)  Additional file 3: Table S1. Primers for Real-Time PCR detection

Paper: PMC9375951
